Paper: PMC3271308
Source: Rummagene, which extracts columns of genes from supplementary tables. Genes are given as human symbols even where the study used another organism, and not in the table's order.

Column: CG-12-542.nxml--Locus; CG-12-542.pdf-10-Locus
Caption: **2**  Selected Genetic Markers Associated with the Clinical Course of Hyperthyroidism in Graves’ DiseaseImmune- modifying genesHLAICAM-1PTPN22NFKB1CD40CTLA4TGCXCL10TNFThyroid-specific genesTSHR
Genes (9): CD40, CTLA4, CXCL10, ICAM1, NFKB1, PTPN22, TG, TNF, TSHR
